Paper: PMC6156053
Source: Rummagene, which extracts columns of genes from supplementary tables. Genes are given as human symbols even where the study used another organism, and not in the table's order.

Column: medi-97-e12035-s002.xlsx-USvsNC-Unnamed_7
Caption: Supplemental Digital Content
Genes (286): A2M ACTG1 ACTN1 ACTN4 ACTR2 ACTR3 ADSS2 AHSP ALDOA ANXA1 ANXA11 ANXA2 ANXA3 ANXA4 ANXA5 ANXA6 APOA1 APOA2 APOB ARCN1 ARHGDIA ARHGDIB ARHGEF1 ARL8B ARPC1B ARPC2 ARPC3 ARPC4 ARPC5 ATP2A3 ATP6V1B2 BCAP31 BIN2 BLVRA BLVRB BPI C3 CA1 CA2 CALM1 CALR CAMP CAND1 CANX CAP1 CAPG CAPNS1 CAPZA1 CAPZA2 CAT CBR1 CCT2 CCT4 CCT5 CCT6A CCT7 CCT8 CD151 CD36 CD47 CD9 CDA CDC42 CFL1 CLC CLIC1 CLTC CMTM6 CNDP2 CORO1A CORO1C COTL1 COX5B CS CTSS CYBB DBNL DCTN1 DCTN2 DIAPH1 DNM1L EEF1G EEF2 EFHD2 EHD1 EHD3 EIF4A1 ENO1 ERLIN2 ESYT1 EZR F13A1 FERMT3 FGA FGB FGG FH FHL1 FKBP1A FLNA FLOT1 FYB1 G6PD GAPDH GDI2 GLO1 GMFG GPD2 GPI GRB2 GSR GSS GSTO1 H1-5 H2AC14 H4C1 HADH HARS1 HBA1 HBB HBD HK1 HMGB2 HNRNPA1 HNRNPA2B1 HNRNPD HNRNPF HP HSP90AA1 HSP90AB1 HSP90B1 HSPA1B HSPA5 HSPA8 HSPA9 HSPD1 IDH1 IDH2 ILK IMMT INF2 IQGAP1 ITGA2B ITGB3 KIF5B KTN1 LCN2 LCP1 LDHB LIMS1 LMNA LMNB2 LTA4H LTF MCTS1 MDH1 MGLL MMP8 MMRN1 MNDA MPO MPST MSN MTHFD1 MTPN MYH9 MYL12A MYL6 NCF2 NME2 NUCLEOLIN OLFM4 P4HB PACSIN2 PARK7 PARVB PCBP1 PDIA3 PDIA4 PDIA6 PDLIM1 PECAM1 PFN1 PGAM1 PGD PGK1 PIP4K2A PKM PLBD1 PLEC PLEK PNP PPBP PPIA PPIB PPIF PPP2R1A PRDX2 PRDX5 PRDX6 PRKACB PRKCB PRKCSH PRPS1 PSMA3 PSMA4 PSMA7 PSMB2 PSTPIP2 PYGL RAB1B RAB32 RAC1 RAD23A RAD23B RAN RAP1B RCC2 RGS19 RHOA RNH1 ROCK2 RPL13 RSU1 RTN4 S100A11 S100A12 S100A4 S100A6 S100A8 S100A9 S100P SCP2 SELENBP1 SERPINA1 SERPINB1 SLC25A6 SLC2A1 SLC2A3 SNCA SNRPG SOD1 SPCS2 SPTA1 SPTAN1 SPTB SPTBN1 SRC STIM1 STIP1 STOM STXBP2 TAGLN2 TALDO1 TBCA TBXAS1 TF THBS1 TKT TLN1 TMED4 TPI1 TPM1 TPM3 TPM4 TUBA1C TUBA4A TUBB TXN UBA1 UBASH3B UFC1 UTRN VCL VDAC3 VIM WBP2 WDR1 XRCC5 YARS1 YWHAB YWHAE YWHAG YWHAH YWHAQ YWHAZ

Column: medi-97-e12035-s001.xlsx-Annotation_Combine-Unnamed_4
Caption: Supplemental Digital Content
Genes (370): A2M AARS1 ACTG1 ACTN1 ACTN4 ACTR1A ACTR2 ACTR3 ADH5 ADSS2 AHSP AKR1B1 ALDOA ANXA1 ANXA11 ANXA2 ANXA3 ANXA4 ANXA5 ANXA6 AP2A1 AP3D1 APOA1 APOA2 APOB ARCN1 ARG1 ARHGDIA ARHGDIB ARHGEF1 ARL11 ARL6IP5 ARL8B ARPC1B ARPC2 ARPC3 ARPC4 ARPC5 ATP1A3 ATP2A3 ATP6V1B2 ATP6V1E2 BCAP31 BIN2 BLVRA BLVRB BPGM BPI BZW1 C3 CA1 CA2 CALM1 CALR CAMP CAND1 CANX CAP1 CAPG CAPNS1 CAPZA1 CAPZA2 CAPZB CAT CBR1 CCT2 CCT4 CCT5 CCT6A CCT7 CCT8 CD151 CD36 CD47 CD9 CDA CDC42 CENPE CEP85 CFL1 CLC CLIC1 CLTC CMTM6 CNDP2 CORO1A CORO1C COTL1 COX5B COXFA4 CS CTSS CYBB DBNL DCPS DCTN1 DCTN2 DCTN6 DIAPH1 DNM1L DPP3 ECH1 EEF1G EEF2 EFHD2 EHD1 EHD3 EIF3J EIF4A1 EIF4G2 EIF5AL1 ENO1 EPB41 ERLIN2 ERP29 ESYT1 EZR F13A1 FERMT3 FGA FGB FGG FH FHL1 FKBP1A FKBP5 FLNA FLOT1 FTL FYB1 G6PD GAPDH GBP2 GDI2 GIMAP4 GLO1 GMFG GMPR GNAI1 GP1BA GPD2 GPI GRB2 GSN GSR GSS GSTO1 H1-2 H1-5 H2AC14 H2AC6 H2BC13 H3C15 H4C1 HADH HADHA HARS1 HBA1 HBB HBD HK1 HLA-A HMGB2 HMGCL HNRNPA1 HNRNPA2B1 HNRNPD HNRNPDL HNRNPF HNRNPU HP HSP90AA1 HSP90AB1 HSP90B1 HSPA1B HSPA5 HSPA8 HSPA9 HSPB1 HSPD1 IDH1 IDH2 IKBKG ILK IMMT INF2 IQGAP1 ITGA2B ITGA6 ITGB3 KCNQ2 KIF26B KIF5B KTN1 LCN2 LCP1 LDHA LDHB LIMS1 LMNA LMNB2 LTA4H LTF MAPRE2 MCTS1 MDH1 MGLL MMP8 MMRN1 MNDA MPO MPST MSN MTHFD1 MTPN MYH14 MYH9 MYL1 MYL12A MYL6 MYO10 NCF2 NME2 NUCLEOLIN OLFM4 OR10A6 P4HB PACSIN2 PARK7 PARVB PCBP1 PDCD6IP PDIA3 PDIA4 PDIA6 PDLIM1 PECAM1 PFN1 PGAM1 PGD PGK1 PIP4K2A PKM PLBD1 PLEC PLEK PNP PPBP PPIA PPIB PPIF PPP2R1A PPP3R1 PRDX2 PRDX5 PRDX6 PRKACB PRKCB PRKCSH PRPS1 PSMA1 PSMA3 PSMA4 PSMA7 PSMB2 PSME1 PSME2 PSTPIP2 PTPRC PYGL RAB11A RAB14 RAB1B RAB32 RAC1 RAD23A RAD23B RAN RAP1B RASA3 RCC2 RGS18 RGS19 RHOA RNH1 ROCK2 RPL13 RSU1 RTN3 RTN4 S100A10 S100A11 S100A12 S100A4 S100A6 S100A8 S100A9 S100P SAR1A SCCPDH SCP2 SEC61A2 SELENBP1 SEPTIN6 SEPTIN7 SERPINA1 SERPINB1 SLC25A3 SLC25A6 SLC2A1 SLC2A3 SMARCC1 SNCA SNRPG SNX13 SOD1 SPCS2 SPTA1 SPTAN1 SPTB SPTBN1 SRC STIM1 STIP1 STK26 STOM STXBP2 TAGLN2 TALDO1 TBCA TBXAS1 TEX14 TF THBS1 TKT TLN1 TMED4 TMOD3 TNFAIP8 TPI1 TPM1 TPM3 TPM4 TRIM58 TUBA1C TUBA4A TUBB TXN UBA1 UBA52 UBASH3B UFC1 UGP2 USP14 UTRN VCL VDAC3 VIM WBP2 WDR1 XPC XPO1 XRCC5 YARS1 YWHAB YWHAE YWHAG YWHAH YWHAQ YWHAZ
